Paper: PMC3766266 (part 91 of 105)
Gene lists read by software from the paper's tables and supplementary files (Rummagene). Names were converted to human gene symbols, whatever the organism studied; row order is not kept.

Column: 1476-4598-12-70-S6.xlsx-c2_all_v3_1_symbols_7ARACNE_FAe-Unnamed_476
Genes (155): ACADM, ADAMTS14, AJUBA, ALDH16A1, AMPD3, ANK2, ANKLE2, ANOS1, ARGLU1, ARHGAP11A, ARL4C, ART1, ASPH, ASTN2, ATF3, ATP5PB, AZI2, BAG4, BMP1, BTG2, CACNA1E, CAMSAP2, CCL27, CCND2, CDC23, CDCA7, CDH10, CELF3, CFAP276, CFHR2, CFI, CLDN5, CNRIP1, CRIM1, CRLS1, CRTAP, CXCL2, DAB2, DBF4, DCAF8, DEF6, DEPDC1, DNAAF11, DRAM1, DZIP1, E2F5, EID1, EIF3G, ELOVL5, ERGIC3, ERI2, ESYT2, FANCL, FARSA, FBXW11, FIBIN, FLG, GALR1, GART, GASK1B, GLRX, GOLPH3L, GSTP1, GZMH, H2AX, HDAC9, HDLBP, HES1, HHAT, HSPA12A, INTS10, IRF7, JUN, KLF6, KLK11, KRT13, KRTDAP, LMO4, LSM14A, LYRM1, MBOAT7, MDM2, MED24, MFAP2, MFAP4, MGST3, MKNK1, MTPN, NASP, NAXD, NFE2L1, NFIX, NRP1, NSG1, NT5DC2, NUP85, NUPR1, OR9G1, PCDH17, PCOLCE2, PDPK1, PER2, PIP4K2A, PKD2, PLXNC1, PMPCB, PRDM2, PSMD1, PTP4A1, QPCT, QRSL1, RARB, RCAN1, RHOG, RNF126, RNF41, RPL6, RRS1, RTCB, RTP3, SASH1, SATB2, SEC24D, SELENOK, SERPINE2, SF3A2, SLC1A1, SLC2A13, SLC30A5, SLC9D1, SMOX, SOCS5, SOD3, SON, SPRED2, STAG1, TAF2, TAMM41, TARS2, TBL1Y, TFB1M, TIMP3, TLCD4, TMEM255A, TMOD2, TPRA1, TRH, TRIP12, TTLL1, UBE2D4, URI1, VARS1, WDR76, WWC2, ZNRF1

Column: 1476-4598-12-70-S6.xlsx-c2_all_v3_1_symbols_7ARACNE_FAe-Unnamed_477
Genes (151): ABCC3, ACYP2, ADAP2, AGPS, AKAP8, ALDH1L2, ANGPTL2, ANKRD1, ANKRD22, ARL4C, ASF1A, BRIP1, C22orf15, CAP1, CASP3, CCDC91, CDC42EP1, CEP170, CES2, CFAP97, CGNL1, CHD1L, CLDN11, CLEC14A, CLPTM1, CREBBP, CRIM1, CSNK1D, CST2, CTSF, CXCL2, CYB5R3, CYP21A2, DAD1, DAW1, DCLK1, DCP2, DPEP1, DYNC2LI1, EIF3H, EIF4G2, ELP5, F3, FAM169A, FAU, FIG4, FPGT, FSCB, FZD10, G3BP1, GAR1, GAS2L1, GGT1, GINS2, GJB1, GNL1, GPRASP2, GPRC5A, GTF3C3, HAS2, HMG20B, HS2ST1, HSD17B12, HSPA2, HUS1, IAH1, IKZF1, IMMP1L, JTB, KANSL2, KCNJ5, KIAA0513, KIFC1, KIFC3, LEKR1, LIMK2, LOC389831, LRP11, LZTFL1, MAFK, MAP2K4, MOAP1, MRPS18B, MRPS18C, MRTFA, NAA30, NAPA, NBPF1, NDRG2, NDUFAB1, NDUFB11, NDUFB8, NEURL1, NOP2, NSMAF, OR10K2, OR11H4, OR5AK2, P4HA1, PADI2, PAX1, PCID2, PEX39, PFN1, PHB1, PHF21A, PIR, PPFIA1, PRKAG1, PRR11, PTMS, PTX3, PURA, PYGB, QNG1, RAB27A, RASA4, RBMS3, RHEX, RIN2, RPS13, SHMT1, SIN3A, SLC35G2, SLC39A8, SMAD6, SNCAIP, SNRPD1, SNX33, SNX5, SOS2, SOX2, SQOR, STAMBP, SUCNR1, SUMO1, TAGLN3, TAX1BP3, TCN2, TFE3, THOP1, TKT, TM9SF4, TOMM40, TOX, TRIM29, TSPAN13, ULK1, WDR41, WWC3, YARS1

Column: 1476-4598-12-70-S6.xlsx-c2_all_v3_1_symbols_7ARACNE_FAe-Unnamed_478
Genes (148): ABCB1, ACAT2, ACSL3, ADGRG1, ALDH18A1, ANG, ANXA6, APPL1, ARFGEF1, ARFRP1, ARRB1, ASB1, ATF5, ATP6V1A, BACH1, BMP5, C18orf54, CALCA, CCDC43, CD226, CEMIP2, CEP55, CHLSN, CINP, CKS1B, COL19A1, CTNNAL1, CUL1, CYSTM1, DCUN1D3, DMRT2, DPYSL2, EEF1A2, EGR4, EIF3I, EIF4B, ENSA, EREG, FAM216A, FBLN1, FBXO6, FGFR1OP2, FUT4, FXR1, FXYD4, GMDS, GNG12, GSTP1, GTPBP4, GULP1, H1-7, HASPIN, HLA-DRA, HNRNPH1, HSD17B11, HSD17B4, IDI1, IFNG, IGFBP3, IRX2, ITM2C, IVD, JUN, KCTD13, KLHDC1, KLHL25, KLK8, LGALS3BP, LIG3, LMBR1, LMX1B, LPAR1, LPGAT1, LSM11, LY75, MAN2C1, MATN3, MCM7, MNAT1, MPZL2, MRPS22, MRPS9, MTRF1, MYO5C, MZF1, NAALAD2, NDUFS4, NEMP1, NET1, NLRP10, NPAS4, NSMAF, NUDT22, NUP155, NUP50, OPLAH, OR10K1, OR5B2, PAQR7, PDK2, PDZK1IP1, PITPNM1, PNRC1, POGLUT3, PPP2CA, PPP3R2, PQBP1, PRKCQ, PSAP, PSPC1, PTS, PURB, RGS11, RPL29, RPL30, RPS9, RUFY2, SCG2, SEC22C, SELENBP1, SIRT1, SLC7A11, SLCO2A1, SMAD9, SNORC, SPC24, SS18L1, ST3GAL1, SUPT16H, SUZ12, THY1, TNFRSF14, TNMD, TRAM2, TRIB1, TRMT10A, TRMT61A, TXN, UBALD2, USP5, USPL1, VARS1, WDHD1, ZBTB25, ZNF117, ZNF215, ZNF557, ZNF7

Column: 1476-4598-12-70-S6.xlsx-c2_all_v3_1_symbols_7ARACNE_FAe-Unnamed_479
Genes (151): ABLIM1, ACTG2, ACVR1, ADAM17, ADD3, ADGRA3, ADSL, AGFG2, AGO2, AHR, ANAPC10, ANGPT1, ANK3, AP2B1, APPBP2, ARPC4, ASB4, ASCL2, ATG12, ATXN2, BACE1, BAG3, BAIAP2, BCL2L2, BRAP, C2orf15, CALR, CDC25C, CDC7, CDCA8, CEP135, CHN1, CLU, CLVS1, CPXM1, CRIM1, CRISPLD2, CSRP1, CWH43, CYB5D1, CYP4V2, DDX39A, DDX59, DNAJB4, DNAJB6, DNAL1, DPP8, DPYSL3, EFNA1, EGR2, EIF2AK2, EIF3J, ENAH, ENPP3, EPS15L1, ESX1, ETS2, EVPL, FAM107B, FBXL3, FCGR2A, FERMT2, FHL2, FOXP1, FUS, GABRG2, GALNT14, GAPDH, GATA2, GHRHR, GRIN3A, GRM5, GSG1, H2AZ1, HBEGF, HBP1, HIVEP1, HNRNPDL, HOXA9, HRAS, IFI44L, IQSEC3, ITCH, KDM5C, KLF10, KPNA6, KRT19, LAMTOR1, LIMA1, LIMCH1, LRRC1, LRRC58, MED12, MIF, MRPL58, NANS, NBEA, NFE2L3, NOLC1, NPDC1, NUAK2, NUSAP1, OR5B12, OR6Y1, PEAR1, PHLDA2, PLOD1, PLPBP, PNPLA7, POU2F1, PPAN, PRMT5, PRODH2, PRPS1, PSMB10, PTGR1, PTPRC, PTPRT, PTX3, RABIF, RIPK2, RORB, RSAD2, RTEL1, RTN4, SHISA5, SKIC8, SLC14A2, SLC30A9, SLC35E1, SLC39A13, SLC9A6, SOX4, SPEN, SPHK2, STAT1, STEAP1, TBL1XR1, TKTL2, TMEM154, TMEM50A, TNRC6B, TRAF5, U2SURP, UBE2H, UHRF1, VWCE, WNT9B, YBX1, ZMYM4, ZNF354A

Column: 1476-4598-12-70-S6.xlsx-c2_all_v3_1_symbols_7ARACNE_FAe-Unnamed_480
Genes (145): ABCC1, ACAT2, ADRA2C, ANKRD30A, ANO1, ANXA3, ANXA7, AP1S3, APP, ARHGEF10, ASAH1, ASB2, B4GALT4, BCKDHA, BMP1, BUB1B, C1D, C5orf15, CAV3, CBX4, CBX7, CCPG1, CD320, CD55, CDC16, CHAD, CLEC4G, CLIC4, CMTM5, COA4, COL5A1, COPS5, CPEB4, CPSF6, CRHBP, CTNNBIP1, CTTN, CXCL16, DCPH1, DDX39B, DMTN, DNAJC15, DPAGT1, DPH1, DRC3, ELOVL5, EPCAM, ERAP1, EXOSC5, F11R, FAM13A, FAM222B, FBN2, FOLR2, GLS, GRP, GULP1, H2BC13, HMGXB4, HNRNPA3, HOXA3, HPSE2, HSP90B1, INTS9, KANK2, KCNJ1, KRT6B, LEF1, LRRC42, MACROH2A1, MATR3, MCPH1, MET, METTL26, MLEC, MTF1, MTMR6, MYH10, NAA15, NASP, NAV3, NDRG1, NDUFV2, NUP88, OR5AN1, OR6K3, PAXX, PDRG1, PGK1, PHF21A, PHLDA2, PIGT, PPHLN1, PPL, PPP1R12A, PRPF18, PSMD5, PTBP3, PTGIS, PTGR1, RAD18, RALGAPB, RAP1GAP, RDH10, REST, RNASET2, SARAF, SCPEP1, SDHB, SERPINE1, SGCB, SHCBP1, SHQ1, SLC24A4, SLC4A11, SLC4A4, SMOX, SNAPC5, SNCAIP, SOX18, SPI1, SPRR3, ST6GALNAC2, TCF4, TCP11L1, TFRC, TJP2, TLE4, TLK1, TMEM234, TMT1A, TNNI3, TOPBP1, TP53I3, TRIM28, TRMT5, TSPYL5, TST, UBE2E3, VPS72, VSX2, VTA1, YBX3, ZNF106, ZNF217

Column: 1476-4598-12-70-S6.xlsx-c2_all_v3_1_symbols_7ARACNE_FAe-Unnamed_481
Genes (150): AGK, ALDH3A2, AMMECR1, ANAPC13, AP1G2, AP1S2, AP2B1, APOD, APOE, ARHGEF2, ASTN1, ATR, AUH, B4GALT3, BAHCC1, BNIP1, BTBD1, C5orf15, CBS, CCN5, CCNB1, CD274, CD52, CD59, CD9, CDHR1, CEBPD, CEP76, CHD6, CHMP1A, CKM, CLCN5, CSE1L, CTTNBP2NL, DAPK1, DDX41, DIABLO, DKC1, DMKN, DUSP14, DUSP9, ECEL1, ENPEP, EPB41L2, EPB41L4A, ERAP1, F11R, FAM193A, FASTKD2, FGF2, FGFR1, FLNA, FOXC1, GAK, GNGT1, GNL3, GPR146, H2AZ2, H2BC12L, HDAC11, HDC, HRAS, IGL, IKBKG, KCNH2, KIF20A, KNTC1, KPNA2, KRT4, KYNU, LACC1, LENG8, LMBR1L, LY75, MALT1, MCUB, MLPH, MORF4L2, MPC2, MSH2, MTMR12, MXD3, NAA50, NANOS1, NAPG, NECTIN3, NFIB, NIPBL, NKD2, NLN, OAS1, OR2L8, OR4D9, PAPOLG, PDPK1, PELO, PHF13, PHRF1, PILRA, PIR, PMS2, POLR3K, PRPF39, PSMA3, PSMC1, PTGIS, PTX3, PWWP3B, QPCT, RABGAP1L, RDX, REST, RGP1, RHBDL1, RIPOR3, RTN2, RWDD4, SCD, SCRG1, SDE2, SERPINE2, SHB, SIRPA, SLC20A1, SLC2A12, SMARCC2, SMOC2, SOX11, SPINDOC, SPP1, SQSTM1, TAF9, TBL1X, TEAD1, TMCO1, TMEM147, TMSB4Y, TOP2B, TPM3, TSSK4, TUSC3, UGT2B15, USP32, WNT11, YPEL3, ZCCHC14, ZFYVE28, ZNF143, ZNF230, ZNF771

Column: 1476-4598-12-70-S6.xlsx-c2_all_v3_1_symbols_7ARACNE_FAe-Unnamed_482
Genes (149): ABCA8, ABCF1, ACOX2, ACTN1, ADAM9, ADH1B, AGAP1, ALDOA, AP1M1, AQP11, AQP3, AREL1, ARHGAP32, ARHGAP6, ARL5A, ATP2A2, ATXN1, B3GALNT1, B4GALT2, BEND5, BLCAP, BLVRB, BRD2, C2orf69, CBLN4, CCNB1, CDC7, CDK6, CEBPD, CENPK, CEP68, CFTR, CHPF2, CITED2, CLASRP, COA3, COLGALT2, CYP4F2, DAPK3, DENR, DKK1, DLL1, DNAAF5, DTX4, DYNC1I2, EFR3A, EIF2AK3, ELAC1, ENTREP1, EPHB3, ERAP1, ERCC6, EYA4, FASTKD4, FLVCR2, GCAT, GLDC, GNG2, GOLGA7, GRPEL1, GSDMD, GSTM3, H3C11, HAUS3, HCN4, HOXA10, HOXD13, HVCN1, ID1, IGF2BP3, IL36G, ITGA4, ITGB4, ITPKC, LBR, LIPA, LONRF2, LRATD1, LRRFIP1, MAP7D3, MCFD2, MCL1, MEIS2, MT2A, MVP, MYCBP, NANOS1, NEFL, NFATC4, NIPSNAP3A, NNT, NOTCH1, NPHP3, NPY, OR10V1, OR2AK2, PAX4, PDCD1LG2, PEX11A, PFDN6, PHF5A, PIK3R3, PPIF, PPP1R15A, PRKCI, PTGIR, PTPRG, RAD54L, RAI2, RBFOX1, RIMKLA, RND1, SACK1A, SELENOP, SGPL1, SIRAL2, SIRT3, SLC40A1, SLIRP, SLIT1, SMURF2, SPTSSA, STRBP, SYNPO2L, TADA2A, TAF4B, TCERG1, TCF21, TG, TLR4, TMEM167A, TMEM184B, TMEM63A, TOMM34, TRIM13, TSPAN6, TTC33, UCP1, UPRT, UQCRB, VOPP1, VPS26C, VPS8, WDR7, XRCC6, YPEL4, ZBTB2, ZDHHC14, ZNF267

Column: 1476-4598-12-70-S6.xlsx-c2_all_v3_1_symbols_7ARACNE_FAe-Unnamed_483
Genes (148): AACS, ABCC1, ABCC5, ABHD17B, ACTR1A, AEBP1, AGGF1, AHNAK2, AHRR, AKAP17A, APOC2, ATP6V0E1, BCL10, BCL2L12, BMPER, CCN1, CCND1, CCNF, CCNG1, CLNK, COL2A1, COL4A1, COX17, COX6C, CPSF2, CTH, CTTN, CYP27C1, DMWD, DNAJB4, DPH6, EEIG1, ESPN, ETS1, FDFT1, FGF22, FGL2, FOXC1, FOXG1, FTSJ1, FUT9, G0S2, GALNT12, GALT, GNPDA1, GOPC, GPAA1, GRB2, H3-3A, HAPLN4, HPRT1, HSD11B1, ICA1, IER5L, IFI16, IFT22, IFT46, IL4R, ITGA8, KCNRG, KHDC4, KIAA0513, KIF1C, KIF23, KIF2C, KIF4A, KPNA1, KRT75, KRT8, LIG3, MAL, MECP2, MID1, MOSPD1, MRPL45, MRPS30, MTFR1, MTURN, NCAPD2, NUP93, OLFML3, OLR1, ONECUT2, OR2L3, OR6X1, PARP2, PCYOX1, PCYT1A, PFDN5, PIK3C3, PIP5K1B, PLEKHB2, PLIN3, PNPLA6, POLR2F, PPIC, PRKAA2, PRMT3, PSAT1, PSMC4, RBMS1, RGS5, RNF138, RSAD2, RTRAF, RUSC2, SAMD8, SCARB1, SCHIP1, SCIMP, SELENOH, SERPINB8, SF3B4, SH3D19, SLAMF1, SLC25A12, SLC2A4, SLC7A8, SLFN13, SMO, SNRPD1, SOD3, SSB, ST8SIA4, STK10, TACR3, TARBP1, TBX19, TCIM, TENT5A, THRA, TMED9, TMEM243, TNFSF12, TPRG1L, TRHDE, TUBB4B, UBE4B, UNC79, USP14, VRK2, WSCD1, XPNPEP1, ZBTB7A, ZHX3, ZMYM3, ZNF93, ZSCAN16

Column: 1476-4598-12-70-S6.xlsx-c2_all_v3_1_symbols_7ARACNE_FAe-Unnamed_484
Genes (147): ADGRB1, AEBP1, ALAS1, ALDH5A1, ALG11, AMOTL1, AMZ2, ANO1, APP, ARAP3, ASNS, ATRX, BYSL, C1GALT1, C1orf162, CALR, CARHSP1, CCT3, CDC20, CHEK2, COL4A3, CREBZF, CSRP2, CYC1, CYCS, DAP, DCP2, DENND1B, DLGAP1, DNAAF9, DNAJC10, DPM1, DRAM1, EIF2S2, EMC9, EP400, EXOG, F11R, FAHD1, FCRL5, FGF17, FHOD1, FOXF1, FOXK2, FRAT2, FXYD1, FXYD6, GALE, GATA6, GNAS, GNG2, GOT2, GRPEL1, GTPBP8, H2AC18, H4C14, HERC2, HLA-G, HOXC4, HOXD1, HTRA1, IL4R, IMPDH2, KCNK9, KLHL42, LARP6, LMNA, LPCAT3, LY96, MAB21L2, MED31, MEGF9, MKI67, MPG, MPV17L, MTA1, MX1, MZF1, NECTIN3, NIP7, NREP, OFD1, OMP, OR2M2, OR6M1, P2RY10, PHC2, PHF19, PHLDA2, PIK3CA, PLSCR3, PPIH, PPP2R1A, PRKCD, PRPS2, PTBP1, PUM1, RAB32, RANBP9, RBCK1, RBM10, REG3G, RIPOR1, RNF144B, RPL11, RPL15, RPL22, RPS7, RRM2, SAR1B, SCGB1D1, SDK1, SHISA6, SIN3B, SLC39A14, SMAD7, SNAPIN, SNED1, SOCS2, SPSB4, SRP19, STAMBPL1, STK10, STK35, SYNCRIP, TBC1D25, TCEAL9, TIFA, TIMM17A, TMEM208, TNS2, TOGARAM1, TPST2, TRIB3, TRIP12, U2AF1, U2AF2, UBXN4, UFD1, UPK1A, UQCC2, USP2, VTA1, WDR45, XRCC1, ZMIZ1, ZNF146

Column: 1476-4598-12-70-S6.xlsx-c2_all_v3_1_symbols_7ARACNE_FAe-Unnamed_485
Genes (147): ACSL3, ACTA2, ADAT1, AK3, AKR1B1, APLP2, ATP4A, BTRC, CCNO, CEL, CHST15, CKAP2, CLCF1, CMTM7, CYB5R3, CYTH2, DBNL, DDAH1, DLAT, DNAJC2, DNAJC5, DNM3, DPM2, DSN1, DST, DTD1, DUSP8, EFCAB9, EIF3B, EMP2, EVA1A, EXD3, FAIM2, FAM234A, FECH, FGF13, GIPR, GLIS2, GMPR2, GOLGA4, GRAMD2B, GSPT1, H2BC12, HAMP, HDAC11, HMGA2, HSPH1, IARS1, ITCH, ITGB1BP1, JAG1, KCND3, KHDC4, KPNA1, KPNB1, LCMT1, LITAF, LMO4, LNX1, LYZL4, MAOA, MAPK13, MAPRE2, MAPT, MKKS, MSH2, MTARC2, MTUS1, MYC, MZF1, NCAPD2, NCF4, NDUFA9, NECAP2, NOCT, NR2F2, NUP62, NXT2, OGA, OR10G4, OR2T33, ORMDL1, PAPSS1, PATJ, PER3, PERP, PGAP6, PIK3CB, PIK3CD, PLBD1, PLEKHA1, PLOD2, PNPT1, PPP1R14B, PRAP1, PRLHR, PTAFR, PTGES, PUF60, RALGPS1, RANGAP1, RAPGEF1, RASSF5, RETREG1, RFFL, RGL1, RND3, RPAIN, RPN2, RRP7A, S1PR3, SCFD1, SEMA3B, SHLD2, SKIL, SLC25A30, SLC2A4, SLC39A10, SLC39A13, SLCO4C1, SMARCA4, SMIM5, SNRPB, SNRPE, SORD, SPIRE1, STRAP, SZRD1, TAP2, TES, TFPI2, TMEM150A, TNNI2, TOPORS, TP53, TPGS2, UBE2D1, UBE2Q1, UBQLN2, UCKL1, UGP2, VAC14, WDR48, ZBTB1, ZEB2, ZNF217, ZNF44

Column: 1476-4598-12-70-S6.xlsx-c2_all_v3_1_symbols_7ARACNE_FAe-Unnamed_486
Genes (150): AATF, ACP2, ADD3, ANKLE1, ANTXR1, ARID4B, AURKC, B4GALNT1, BAP1, BHLHE40, BICDL1, BIRC2, BMAL1, BPNT2, BSPRY, C1orf54, CCKBR, CDCA7, CDH3, CELF2, CR2, CRACR2B, CSTF1, CXCR4, DBP, DEPDC1B, DIAPH3, DNM1, DYNLT3, EDNRB, EI24, EIF4G3, ELP6, EMP1, ENOSF1, ESM1, EZH2, FA2H, FAM3C, FGF5, FLRT1, FNDC4, FOXC2, FRY, FXYD5, GASK1B, GC, GCNT3, GLDN, GPC3, GRK6, GRN, GRTP1, H4C1, HACD3, HMGA2, HNRNPA1L2, HNRNPAB, HRK, HS3ST1, HSPA1A, IGFBP3, IGFBP6, IGLL1, IKBKB, KDM6A, KLHL28, KLK10, KPNA3, LAPTM4B, LPAR3, MIB1, MST1R, MXRA5, NBPF10, NFAT5, NFIB, NSMCE2, NSUN2, NUDT4, NUFIP1, NUP54, OR10G7, OR2M7, PAF1, PALM2AKAP2, PCCB, PCDHGA11, PCK1, PCLO, PEPD, PHF20L1, PIGO, PIK3CD, PKNOX2, PLLP, PMP22, PPFIBP2, PPME1, PPP1R12C, PPP3R1, PRIM1, PRNP, PROZ, PRPF31, PRSS23, PSMB1, PTPN1, PTRHD1, RDH12, RETREG1, RIPK1, RMI2, RNF4, RNF43, RPL19, RWDD2A, S100A1, S1PR1, SCYL1, SDHAF3, SLC10A3, SLC1A4, SLC22A2, SLC39A8, SMUG1, SOX21, SPDL1, SPMIP8, SRP9, STAG2, STOM, STX6, SYT11, TENT5D, TINAGL1, TLN1, TMC7, TMEM88, TPM1, TPST2, TXNRD1, UBB, UBE3B, UIMC1, ZG16B, ZMYND19, ZNF644, ZNF770, ZWILCH

Column: 1476-4598-12-70-S6.xlsx-c2_all_v3_1_symbols_7ARACNE_FAe-Unnamed_487
Genes (145): ABCD3, AIFM1, ALG3, AQR, ARF3, ARHGEF40, ASNS, BAMBI, BNIP2, C1QTNF2, CACNG8, CCDC92, CD274, CD83, CDK16, CHRNA6, CMTM2, CRY1, CRYAB, DDHD1, DEPTOR, DNAJB9, DOCK3, DPH5, DUSP18, EFHD2, EPX, EREG, ESF1, FADS3, FCGR2B, FKBP3, FKRP, FLI1, FLOT1, GCKR, GDPD3, GEM, GFM2, GLCCI1, GPHA2, GRPEL1, GSPT1, GTF2H2, GTF2IRD1, HAUS8, HEMK2, HIC1, HLA-G, HORMAD1, HPSE2, HSF2, HTR1A, IGBP1, IGFBP4, IL1B, ITGB1, JAKMIP2, KCNMB4, KLC4, KRTAP3-1, LASP1, LHFPL3, LMNB1, LNPK, LYRM9, MACROH2A1, MBTD1, MCUR1, MGST2, MTF2, MUC1, NDFIP2, NEIL3, NID2, NOP53, NUDT7, NXN, NXPH4, OPRM1, OR2G6, OR8B3, PAQR5, PDHX, PIK3R1, PIP4P2, POLM, PPP1R14A, PPP1R9A, PSMB10, PSMD14, PTDSS1, PYROXD1, RAB21, REM2, RFX4, RGS6, SAMD10, SDCCAG8, SEMA4F, SERPINH1, SGTB, SH2D1A, SIX1, SLC17A4, SLC25A25, SLC39A10, SLC6A6, SMARCA2, SMIM8, SNAPC3, SPHK1, SPRYD4, SQLE, SS18L2, SSRP1, STARD4, STOML2, SUPT4H1, TAC3, TACSTD2, TCEAL5, TCHH, THAP12, TIMELESS, TLCD5, TNFRSF11A, TRIM56, TRIM8, TTYH3, UBB, UBE2S, UBTF, VANGL2, VIM, WDR75, WRAP53, XRCC6, ZBTB20, ZFHX4, ZKSCAN1, ZMAT5, ZNF217, ZNF410, ZNF696

Column: 1476-4598-12-70-S6.xlsx-c2_all_v3_1_symbols_7ARACNE_FAe-Unnamed_488
Genes (145): ACAN, ACOT6, ACTR3B, ADGRA2, AFAP1L1, AGPAT3, ANKRD13C, ANTXR1, AOC3, ARFRP1, ARHGEF18, ARL1, ATOX1, ATP6V1C1, BACE2, BTG3, C1QC, C1QTNF1, CAPRIN1, CAST, CC2D2A, CCS, CDC45, CDH5, CDKN2B, CENPM, CFAP157, CHFR, CHI3L2, COPS5, COX6A1, CPEB1, CRADD, CTAG2, CUL4B, CYLD, DCUN1D2, DDX56, DNM1L, DTX4, DYNC2I2, DYNLL2, EEIG2, EIF2B4, ELMOD2, ENY2, FAM53C, FAS, FYB1, GADD45B, GDF11, GNL3L, GSKIP, GTSE1, HADH, HEYL, HFM1, HMGB1, HPCA, HTATIP2, IFNA13, ILRUN, IMPDH2, INSIG2, ISG20, ITGBL1, KIAA1549, KIN, KLK11, LGALS2, LOXHD1, LRRC8A, LSM14B, MAFB, MAP3K14, MAST2, MATN2, MLLT1, MPP4, MT1B, NAAA, NAP1L4, NEBL, NFYA, NHSL3, NME7, OCA2, OR2A25, OR8A1, OSBPL7, PAFAH1B1, PARP3, PDGFRA, PIK3R2, PLK1, PPID, PRKAR1B, PRKCA, PRKDC, PRXL2A, PSMB3, PSRC1, PTGES2, PTN, PTPRF, PUM3, RAD51D, RADIL, RBBP7, RCE1, RDH11, RFC4, RNF26, RNPS1, RPS11, RSU1, RYR2, SDF2, SHROOM1, SIAE, SLC16A11, SLC25A32, SLC35A3, SLC5A1, SMYD4, SPIN4, SPP2, STK10, STXBP4, TAF1A, TAF6, TLK2, TMEM167A, TMEM177, TNRC6A, TRAPPC4, TXNIP, UBQLN4, UBXN7, UPF1, UROS, USP3, UTP25, XPR1, ZFHX3

Column: 1476-4598-12-70-S6.xlsx-c2_all_v3_1_symbols_7ARACNE_FAe-Unnamed_489
Genes (144): ABHD17B, ACP3, ACTL7B, ACTR1B, ADAMTSL2, ADARB2, AMOTL2, APBB1IP, ARX, ATG12, ATP5F1C, ATP5F1D, BASP1, BIVM, BTG2, C19orf12, CAP1, CAV2, CDC34, CDK4, CENPC, CENPV, CHCHD10, CHRM3, COL27A1, COL6A1, CRELD1, CRHR2, CUL5, DBF4, DDX5, DIAPH2, DLD, DPP4, DPYD, E2F1, EDEM2, EFNA1, EFNA5, EIF2B3, EIF2D, EIF4A2, ERGIC1, ETFA, FAM110A, FAS, FCGR2A, FILIP1, GALNT1, GALNT14, GLRX5, GNL3L, GPR160, GRIK3, GSTM2, GULP1, GXYLT2, HK3, HMX1, HNRNPU, HSPD1, IL6ST, KLF5, KPNA3, KRTAP19-5, LPP, MRPL37, MTA1, MTARC2, NAA35, NAGA, NAGPA, NAMPT, NEDD8, NOS1, NUCLEOLIN, OR1L6, OR6C1, OR8J3, ORAI3, PARD6G, PCDHGC3, PDE12, PDPK1, PIN1, PIN4, PKD1, PLA1A, PLA2G12A, POGZ, PRAC1, PRELID3B, RAB27B, RAB6A, RAD1, RBFOX2, RBL1, RCC1, RFC4, RHOBTB3, RPL18, RRM1, RRP12, RUMY2, RUSC1, S100A4, SANBR, SEL1L, SEMA6D, SERPING1, SH2D1A, SH3GL1, SHC4, SLC13A5, SLC17A6, SLC20A1, SLC27A6, SLC35B3, SLC47A1, SLF1, SMIM3, SMYD2, SOCS3, SPACA6, SPON2, SPRR1A, SPRY1, SRD5A1, SREK1IP1, STRBP, SUV39H2, SYNPO, TCFL5, TGFBR3, TIPARP, TOM1L2, TRAF4, TTC3, UBFD1, UNC79, USP16, UVSSA, YOD1, ZNF202

Column: 1476-4598-12-70-S6.xlsx-c2_all_v3_1_symbols_7ARACNE_FAe-Unnamed_490
Genes (135): ABI3BP, ADAR, ADGRF5, ADGRG1, AGK, AGL, AHSA1, AKIRIN2, ALG11, ANAPC10, APOA1, ARF6, ARFGAP3, ARL8B, ARNT, AZGP1, BTBD9, BYSL, C6orf52, C7, CAMK2D, CCL3, CCT2, CD164, CDK2AP2, CERS2, CHAC2, CKMT1B, CLIP3, CSGALNACT1, CSNK1A1, CSNK1G2, DFFB, EIF1AY, EIF2B2, EIF4H, EMILIN1, ENOPH1, ETFDH, FAIM, FAM76B, FETUB, FGF1, FGF4, GALK2, GATA3, GIN1, GLRX2, GNAS, GNS, GPC4, GPSM3, GTF2A2, H2BC9, HDGFL3, IGF2BP2, IL13RA1, JDP2, KIF14, KIF20A, KLHL13, LARGE1, LGALS1, LITAF, LY6G6D, MAP3K20, MARCHF9, MT1H, MUC6, NEO1, NFIX, NME6, NPRL2, NPTX1, NRK, NXT1, OIP5, OR4N2, OR5C1, PHYKPL, PI3, PIEZO2, PLCG1, PMF1, POLE2, POU1F1, PSMC2, PTPN21, PURB, PYM1, RABGAP1L, RASL10A, RBM24, RGS10, RHNO1, RHOC, RIGI, RPL28, RPLP2, SALL1, SLC4A1AP, SLC8A2, SMCO4, SOX1, SPAG16, SRSF9, TAF1D, TCFL5, TCOF1, TCP11L1, TEX2, TFDP2, TGFB2, TGM2, THADA, THOC6, TM2D1, TOR4A, TREH, TRIM15, TRIM27, TTC12, TTC3, UBL3, UCHL3, UCK2, USP18, USP6NL, VMA21, WDR11, YAP1, ZMYND11, ZNF599, ZNF780A, ZW10

Column: 1476-4598-12-70-S6.xlsx-c2_all_v3_1_symbols_7ARACNE_FAe-Unnamed_491
Genes (142): ACADM, ACE2, ACP1, ADIPOR1, ADO, AFG3L2, AKR1A1, AKR1B1, ANGPTL2, AQP3, ARL5A, ARPC5L, BCL10, BCR, BRCA2, C9orf40, CALD1, CAPN6, CARNMT1, CASP2, CBX5, CEP170, COMMD8, COPZ2, COQ10B, COX14, CST5, CUL2, CYP27C1, DAB2, DDIT3, DES, DLK1, DNAJC1, DPYSL3, EIF2B5, EIF3E, ENAH, ENSA, EPB42, ETS1, EZH2, FAM3A, FBXO9, FIGNL1, FOXC1, GABBR1, GANAB, GJA3, GLDN, GOT2, GSC2, H1-2, HAS2, HBE1, HEY1, HMBS, HMGA2, HSPA1A, HTR2C, IAPP, ID2, IDI1, KCNJ6, KHSRP, LGMN, MAP7, MAPK7, MARCKSL1, MFHAS1, MGMT, MT1B, MYL4, MYO19, N4BP2L1, NCK1, NDRG2, NEUROD1, NMB, NNMT, NOTCH3, ODR4, OLA1, OR1K1, OR4K2, OSGEP, OXA1L, PCK1, PDCD5, PDCD6, PHACTR2, PIP5K1A, PKIB, PKM, PKNOX1, PLCG2, POLR3E, PSMA6, PSME4, PTGS2, PTPRN2, QRFPR, RAB18, RAB37, RBM28, RECQL5, RFC3, S100G, SEC24A, SEMA4B, SESN1, SLBP, SLC38A6, SMARCC1, SNAP23, SOCS7, SOX4, SPATA13, SRSF2, SSR1, STAMBPL1, SUCO, SUSD4, SYTL5, TCF19, TDRP, TMEM71, TREML4, TRIM23, TRPV6, TSPAN2, UBA3, UNG, UPK3A, USP4, VPS28, WDHD1, YLPM1, ZC3HAV1, ZDHHC18, ZNF521, ZNF785

Column: 1476-4598-12-70-S6.xlsx-c2_all_v3_1_symbols_7ARACNE_FAe-Unnamed_492
Genes (140): AAMDC, AARS1, ABCF2, ABHD15, ACIN1, ADCY9, ALDH3A2, ANP32E, ANXA3, ARHGAP4, ATE1, ATP6AP1, AUH, BLTP1, BMP2, CAMK2G, CARMIL2, CAST, CAT, CBR1, CCDC28A, CCL21, CCT6A, CD74, CDC123, CDC34, CDC42BPA, CER1, CHST9, CINP, CLN5, CLSTN1, CNOT3, COL5A1, COX6A2, CTSC, CYB5A, DCAKD, DCLK1, DDIAS, DSCC1, DUS1L, DUSP5, EIF2S1, EIF2S2, EMC2, EMILIN2, ENSA, EPHA4, ESD, FAT1, FES, FRZB, FYCO1, GALNT2, GOLGA1, GOLGA8A, GRK6, GTF3A, H2BC9, HBS1L, HOOK2, HOXA6, HOXB3, IFI35, IGDCC3, IL1R2, ITGA4, ITGAX, JMJD7, KLHL13, LBX2, LGALS3, LPAR6, LRRC75A, MAGOH, MAP3K2, MECP2, MFSD1, MORN2, MPHOSPH9, MPLKIP, MTCL2, MYO6, NADK2, NAGK, NCOA2, NCOR1, NDRG2, NDUFAB1, NOL11, NUP54, OR4K13, P2RY11, PAPSS1, PAX7, PCMT1, PDE8B, PDP2, PEF1, PFDN5, PHLDB1, PIGU, PRMT3, PRRX1, PSMD12, PTPRK, PUS3, RBBP4, RNF121, RNPC3, RPS6KC1, S100A13, SCD, SEL1L3, SERF2, SHB, SMTN, SNED1, SNX11, SSTR2, ST3GAL4, TGFA, TIFA, TMEM164, TMEM168, TNFSF4, TOB1, TP63, TSPAN5, UBE2M, UHRF1, UPF1, VAX2, VPS37A, VSX1, WFDC10A, XPNPEP2, ZFAND5, ZNF76

Column: 1476-4598-12-70-S6.xlsx-c2_all_v3_1_symbols_7ARACNE_FAe-Unnamed_493
Genes (140): AARS1, ACAA1, ACKR3, ACO2, ACYP2, ADAM12, ADRA1A, AKAP10, AMPD3, AP3S1, AP4E1, AREL1, ARHGAP11A, ARHGAP31, ARHGAP39, ARL5B, ASNS, ATF7IP, BCCIP, BPHL, BYSL, CD200, CD70, CDV3, CELSR2, CENPH, CMTR2, CTH, CYBRD1, DHFR, DHX40, DLX5, DMKN, DNAJB6, DNAJC12, DPP6, EIF3E, EIF4A3, ELMO2, EN1, ESAM, ETS1, FABP1, FAM107B, FBXW4, FUT1, GABBR2, GALNT3, GCHFR, GCNT1, GPATCH2L, GPATCH8, GPR176, GPX1, GTF3C4, H3C14, HSPA4L, HYOU1, IER3, IGF2BP2, INHBA, ITGA4, KHK, LAD1, LIPT1, LMTK1, LOXL4, LRIG1, LRRC26, LRSAM1, LUC7L, MAPKAPK2, MARCHF7, MCFD2, MCM2, MCM4, MFRP, MPC1, MRPL2, MRPS27, MRPS34, MSH6, MTA3, MTM1, MXI1, NAXD, NDRG2, NEFH, OR2A5, OR4K17, PARPBP, PDLIM2, PICALM, PIP4K2A, PLAU, PLEKHS1, PLGRKT, PML, POLD1, POLE4, PPAN, PPP6R1, PRUNE2, RAD17, RALA, RBM26, RBM34, RNF4, RNF5, RPL18, RPL7L1, RRAD, SAMD9, SDAD1, SEMA3F, SENP2, SF3B3, SLC6A5, ST3GAL2, TAP1, TBC1D14, TFF1, TMEM202, TMTC4, TP53, TRDMT1, TRPC1, TUBA1B, TUBG1, UFM1, USP7, VPS52, VSIR, VSX2, XRRA1, ZCCHC4, ZFAND5, ZFP36, ZRSR2, ZWINT

Column: 1476-4598-12-70-S6.xlsx-c2_all_v3_1_symbols_7ARACNE_FAe-Unnamed_494
Genes (138): ACTB, ACTMAP, ADAMTS10, AGTRAP, AK5, AMER1, AP3M2, APC, APCDD1, AQP5, AQP6, ARL1, ART1, ATOX1, ATP2B1, BOK, C6orf62, CABP7, CARM1, CCDC150, CD248, CD3D, CD9, CELF2, CERK, CHST2, CLN5, CNPY4, CXCR1, CYBRD1, DAPP1, DEPDC7, DNAJC4, EDN3, EEF1A1, EFEMP2, EIF2S2, ELMO1, EMG1, EPSTI1, EZR, FA2H, FAM111A, GADD45A, GAS2L3, GFRA1, GGCX, GOLGA4, GRB10, GRM6, GSG1, GYPC, HADHB, HMX2, HNRNPR, HOXD1, HS3ST4, IGFBP5, IHH, INPP5F, IRX4, KCNK12, KCTD15, KIFC1, KRT34, LDHB, LEPROTL1, LHB, LRRC8D, LTBP1, MACROH2A1, MAN2B2, MAPK7, MCFD2, MMP3, MOSMO, MT1HL1, NAA30, NASP, NOLC1, NPTN, NUGGC, OPN3, OR4N5, OTC, OTUD5, PAK1IP1, PDE4B, PDPK1, PHIP, PIK3R3, PLEKHB2, POGZ, POLR1B, PRKAG2, PRL, PTPRF, PUSL1, QNG1, RBM39, REXO1, RGS10, RHOQ, RIN2, RPL14, RPS21, RTN4, RYR1, SAMM50, SASH1, SIRPA, SLC16A4, SLC25A36, SLC26A6, SLC49A4, SMAD3, SMIM29, SMPDL3B, SMYD2, SPRYD4, TBC1D2, TDRD9, TLR9, TPX2, TREML4, TREX1, TRIM22, TSPAN13, TTC31, TWIST1, UBB, UBE2M, UNC50, UQCR10, WNT5A, XPO7, ZEB2, ZNF567

Column: 1476-4598-12-70-S6.xlsx-c2_all_v3_1_symbols_7ARACNE_FAe-Unnamed_495
Genes (136): ACSL5, AHCTF1, ALDH3B1, ANKRD17, APOBEC3B, ARL5B, ARMC7, ARRDC2, ATL3, BCLAF1, CA10, CADPS, CASK, CBFA2T3, CCDC112, CCT4, CD3E, CELF4, CEP15, CMTM8, COIL, COL13A1, COLGALT2, COX6A1, CSNK1G2, CTNNBIP1, CUX1, CYP3A4, CYTH1, DCAF4, DDAH1, DNAAF5, DNM2, DTL, EIF3M, ERG28, ERI3, ERMP1, ERP29, FBXW11, FGD6, FRMD5, FUNDC2, GCFC2, GGA2, GINM1, GIP, GPRASP3, GSK3B, H4C4, HIBCH, HLA-C, HMGA2, HUNK, IFT46, IKZF1, INF2, IRF1, ITGA4, KCNG1, KLF12, KLF3, KLK5, LDHB, LGR5, LHCGR, LMNA, MAN1A1, ME1, MGME1, MRPL19, NBPF8, NDRG1, NDUFS1, NKAP, NMB, NPEPL1, NPY5R, OAS1, OR11G2, P4HB, PACRGL, PAQR8, PARP6, PCSK4, PDHB, PLGRKT, PLXNA2, POLR3E, PROSER1, PSMA1, PSMB4, PSMB6, PSMC1, PTK2, PUM1, PWWP3B, R3HCC1L, RABIF, RBM14, RPL28, RPS9, SCD, SCFD1, SEC11C, SEC23B, SEPTIN2, SERPINE1, SETD3, SIX3, SLC1A5, SLC7A6, SMARCA5, SND1, SPAG5, TAGLN, TAT, TCF4, TGFB1I1, TGIF2, TIGD6, TMEM97, TMTC1, TNC, TOLLIP, TRIM16, TSR1, TUBB2B, TUBG1, UBAC2, UBE2Q2, UFD1, UGCG, WARS1, YTHDC2, ZWILCH

Column: 1476-4598-12-70-S6.xlsx-c2_all_v3_1_symbols_7ARACNE_FAe-Unnamed_496
Genes (134): AAMDC, ABHD5, ABTB1, ADGRB2, ANKFY1, ANKZF1, ANO4, ARIH2, ASCL1, ATP8A2, B4GALT6, BBC3, BMPER, C18orf21, C9orf40, CACNA1A, CALHM5, CBFA2T3, CCDC22, CCND2, CCT6A, CD3G, CDK5, CEACAM1, CHN1, CMC4, COMP, CPB2, CRIP1, CTU1, DARS2, DIDO1, DNAJB5, DNAJC18, DPAGT1, DSG4, DZIP1, EEF2, EIF3G, EPHA2, ERLIN2, FNDC3A, FRA10AC1, FXYD5, GADD45GIP1, GATD3, GCNA, GET3, GGH, GLG1, GLRA2, GNAQ, GRHL3, GRIK1, GSPT1, HCCS, HOXA13, HPRT1, HPX, HTR2C, ICAM4, IDO1, IFRD2, IGSF3, IL33R, ISG15, ITSN1, JARID2, JMY, KIAA0408, KPNA3, KPNB1, LRRC1, LTA4H, MBD2, MNX1, MORF4L2, MYOD1, NCF1, NEDD9, NHLRC2, OR2A7, OR5AU1, OXR1, PAM16, PDE9A, PDGFRB, PFKL, PI4KB, PLEKHH2, PMAIP1, PMM1, POLR2A, POLR2H, PRRG4, PSMB5, PTPRZ1, PUM1, PYCR3, QKI, RAB3B, RARS2, RELA, RFC4, RGS9, RNF5, SCAMP5, SCARA5, SCRN1, SDHA, SF3B4, SIMC1, SLC10A6, STK10, TANGO2, TARDBP, TEX101, TIRAP, TMEM158, TMEM214, TMEM59L, TNFRSF4, TRIM16, TTLL12, TUSC3, U2SURP, UBXN4, UIMC1, UNG, WASL, XAF1, YIF1B, YRDC, ZFP36L1

Column: 1476-4598-12-70-S6.xlsx-c2_all_v3_1_symbols_7ARACNE_FAe-Unnamed_497
Genes (138): ACO1, ACTG1, ACTR1B, ARHGAP5, BMP4, BMPR1A, BPGM, BTC, C1QBP, C1orf216, CACNA1A, CAMK2D, CAP2, CCDC191, CCDC6, CCDC97, CCN1, CCNE1, CD247, CDKN3, CEP63, CES1, CHST2, CLDN12, CNBP, COQ3, COXFA4L2, CRMP1, CRYBA2, CTSA, DAPK1, DCBLD1, DCK, DDR1, DENND2A, DKK2, DNAJC10, EED, EIF3J, ENGASE, ENTPD1, EPHA6, FAM111A, FAM229B, FAM89A, FKBP11, FNDC8, FRY, FZD4, GABPA, GAL, GGT5, GLI2, GOLGA4, GPER1, GTF2F1, GTF2H3, HAUS5, HLA-DOA, HMGCR, HMGN5, HNRNPC, HSPE1, IGF1R, IMP3, INTS7, IRF9, KIF15, KIF5B, KPNB1, KRTCAP2, LARS2, LEPROT, LMNB2, LPAR6, LPGAT1, LSM7, MAP3K8, MMD, MMP14, MRC2, MRPL2, NKX2-8, OAT, OGDH, OR4M2, OR51T1, ORC1, ORMDL3, PCDHA11, PCDHA7, PDS5A, PICALM, PIGQ, PRNP, PRXL2A, PYROXD2, RAB3C, RAD52, RBL2, RBM28, RBM5, RNF7, RTBDN, RYK, SART3, SAT1, SERPINH1, SERTM1, SGCG, SLC12A8, SLC33A1, SLC75A1, SMAD9, SNX17, SPAST, SREBF2, SRSF2, SRSF7, STK25, STK39, SUCLA2, SUMO1, SUPT4H1, SYTL2, TAF9B, TMEM165, TMEM167A, TMEM234, TOMM70, TXNRD1, UCK2, UGT2B15, URB1, VGLL3, VOPP1, WFDC2, ZNF616

Column: 1476-4598-12-70-S6.xlsx-c2_all_v3_1_symbols_7ARACNE_FAe-Unnamed_498
Genes (137): ABCB6, ACOX1, ACTA2, ACVR2B, ADO, AFAP1L1, AKR1B15, AKR7A3, AP3M2, ARHGAP27, ARHGDIG, ASPM, ATXN1, BACE2, BCR, BRD4, C3orf70, CCL28, CCZ1, CD4, CDK3, CDK4, CENPI, CMAS, COX4I2, CSNK1A1, CTH, CXCL14, DDIT3, DDX23, DENND2D, DIAPH3, DOCK4, DUSP8, DYNC2I2, DYNLL2, E2F1, ELAVL2, ELOB, ENPP2, ERBIN, FDX1, FOS, FOXC1, FOXE3, GLMN, GNA12, GSR, GSTT2, H3C6, HBD, HEBP1, HIVEP1, HK1, HLX, IDH1, IFT25, INTS10, IQCC, IRAK3, ISG20, JAG1, JOSD1, KCNK6, KIF11, KMT2A, LAMA3, LTA4H, MAFB, MAGEA2, MAPK13, MECR, METTL8, MOSPD1, MRPS16, MRPS27, MTHFD1L, NFIB, NFKBIZ, NOL11, NOX5, NUDCD1, OLIG1, OR4F6, OR51A4, OR6S1, PCDHB16, PDK4, PDZD11, PEX5, PICALM, PITX2, PJA2, PKIG, PMP22, PNN, POLR1E, POU2AF1, PPP6C, PRSS8, RACGAP1, RCBTB1, RCBTB2, RFC3, RFT1, RPL41, RPL5, RPS16, RRM2B, RUNX1, SERF1A, SERINC3, SFRP1, SGMS2, SLC30A3, SLC38A10, SNRNP25, SNX13, SQLE, STIP1, SYT1, TGFB1, THEMIS2, TMEM50A, TMX4, TNFAIP3, TNFRSF6B, TRAF1, TTC39A, TUBA4A, UBE2R2, USP11, YAP1, YKT6, ZNF124, ZNF148, ZNF274

Column: 1476-4598-12-70-S6.xlsx-c2_all_v3_1_symbols_7ARACNE_FAe-Unnamed_499
Genes (140): AARSD1, ABCA5, ABCB6, ABCC5, ABCE1, ACAT1, AGTR2, AKAP8L, AKIRIN1, AP1G1, ARG2, ATF3, ATG4C, ATPAF2, BARD1, BCKDHB, BIN2, BIRC5, BMX, CBX6, CDH3, CDK5R1, CDV3, CENPV, CLDN11, CNOT1, COL6A1, CYP2D6, CYRIA, DCAF13, DEPTOR, DET1, DHRS12, DKK2, DNAI4, DNAJC13, DUSP3, EGFR, ERMP1, FAM174B, FXR1, GAB2, GCNT3, GMCL1, GOLIM4, GORASP2, GTF2IRD1, IDNK, KAT2B, KCNE3, KCNMA1, KIRREL1, LAD1, LAMC2, LANCL2, LEPR, LHX3, LMAN1, LONRF3, LTBP1, LYRM2, MARCO, MCM6, MISP, MR1, MRPL12, MSANTD3, MSANTD4, MTNR1A, MYD88, N4BP2, NAV2, NCOA1, OR4F15, OR51A2, P3H4, PHIP, PHOX2A, PLAAT4, PLEK2, PLK1, PMEPA1, PNMA5, POLD1, POLE4, PPP1R8, PRKAR2A, PRMT1, PSMC3IP, PXDN, RABGAP1, RAI14, RBM15B, RGN, RNASE13, RNF125, RPL36, RRAD, RRP9, RUVBL1, S100A4, SCP2, SIRPA, SLC16A14, SLC16A7, SLC5A6, SLMAP, SMARCA2, SNTB1, SP3, SPSB4, STAB1, SUMO1, SUSD6, TACSTD2, TADA2B, TAGLN, TATDN1, TDRD7, TIMM17B, TLE4, TMEM121, TMEM59, TNFRSF10B, TNFSF15, TRANK1, TRIP13, TTC28, TTLL12, U2SURP, UCP3, VAPA, VDAC1, WAC, WBP11, WNT4, WWOX, ZBTB20, ZIC4, ZNF281

Column: 1476-4598-12-70-S6.xlsx-c2_all_v3_1_symbols_7ARACNE_FAe-Unnamed_500
Genes (137): ACSM1, ADGRG6, ADH6, ADRB2, AK1, ALOX5, ARAP3, ARHGEF12, ASPA, ATRX, C14orf93, C2orf68, CCNA1, CFAP251, CFAP68, CGA, CHST12, CLEC4E, COL4A2, COPE, COX7C, CRYGC, CXorf38, DAZAP1, DBI, DCUN1D4, DDIAS, DGKZ, DNAJC11, DNAJC22, DRC3, DUT, ECH1, EDEM1, ERO1A, ETFA, FA2H, FASTKD2, FBXL13, FBXW4, FRMD4B, G2E3, GABRQ, GNA14, GRIA2, GUCY1B1, HAUS8, HEATR3, HEG1, HNRNPD, HOMER3, HOXC11, HPSE2, ID1, IL1R1, IPO4, ISCA1, JUNB, KDM5B, KIF1B, KLHL5, LDB3, LDHB, LGALS3, MAN2B2, MAP1LC3B, ME1, MEOX2, METRNL, MMS19, MOCS2, NDUFB6, NDUFS8, NFE2L3, NMT1, NUSAP1, OR2T2, PCDH18, PIGO, PKNOX1, PPIL2, PPM1B, PRRG2, PTOV1, PTP4A3, RBFOX2, RBM15, RBM22, RBM3, RELN, RENBP, RER1, RESF1, RHOB, ROBO1, SERPINB1, SESN2, SFXN3, SH3KBP1, SHOC1, SLC20A1, SLC24A3, SLC5A6, SLF1, SNX30, SPARC, SPTLC2, SSTR1, STAR, STBD1, TAX1BP1, TIMM50, TIMP1, TIPE1, TMED5, TMEM141, TMEM170A, TMEM272, TMEM273, TNPO3, TPR, TRAPPC8, TRIM44, UAP1, UBAP1, UBE2L6, UCP2, VGF, VPS26C, WSB1, XRCC6, XYLT2, ZBED8, ZC4H2, ZDHHC17, ZNF598, ZNRF2
